Source: Rummagene, which extracts columns of genes from supplementary tables. Genes are given as human symbols even where the study used another organism, and not in the table's order.

Genes (81): ISG15, COL28A1, RIGI, CFHR1, ZNFX1, MITD1, OLFM4, IFI27, LRP2, CUZD1, PARP12, APOBEC1, HELZ2, HMOX1, CCL3, DMBT1, ATP6V0A4, GSDME, GBP7, MOV10, B3GNT7, EPSTI1, CMPK2, SOCS1, SLC22A4, ENPP7, STAT1, RNASEH2B, DDX60, IFI35, ABCG5, CPZ, FABP6, RNF213, SSC4D, ALDOB, BCL2L15, ELOVL3, PLAC8, IFIT5, PHLDA2, ADAM8, CD36, RNF135, ABCG8, MATK, ZC3HAV1, PTER, FBLN5, STC2, IRF7, OASL, RBP2, NMI, CILP2, PLA2G6, USP18, CMTR1, OGFR, MX1, NRG1, RSAD2, NUGGC, SAMD9L, EMP1, SLC6A20, HERC5, C1S, IRF1, MGAM, PARP9, TRANK1, CMTR2, IFITM1, AKR1D1, TAP1, CDO1, TRIM25, GPR160, DHX58, ARL16
Column: 12864_2015_1778_MOESM11_ESM.xlsx-APL_Ileum_3_con_low-Associated_Gene_Name

Genes (208): CCDC3, DENND2C, NDC80, HBM, CTLA4, DNAJA4, SQLE, RANBP9, LUM, VASH1, GZMA, WWC2, LCP1, CCNF, CCR4, RRM2, CDH11, PHLDA1, FREM1, AHNAK2, HBA2, ACOT12, ASPM, CREB3L3, KIF2C, RHOF, SKA3, TPX2, MYO1F, NELL2, NFIL3, TMPRSS2, FNIP1, SLC2A9, SRCIN1, MXRA5, PLK1, LTA4H, BUB1B, HSPH1, FN1, CDC20, CPT1B, AQP8, COTL1, ADAMTS17, F5, CKB, MYH10, ALDOB, RIMS1, CDK1, NRP2, MAD2L1, CALB1, CLDN10, ARHGDIB, SHCBP1, GUCY2C, ANXA1, SLC26A3, CLEC3B, JCHAIN, SERPINB10, MECOM, CILP2, SCG2, CHGA, ZC3HAV1, B3GALT5, ISX, SLC2A2, CENPF, SLC16A10, CGN, GLRX, PCSK9, NCAPG2, B3GAT2, RASD1, OTUD7A, DTYMK, TXNIP, NRBP2, CMKLR2, MGAM, CPNE7, IRF7, PIWIL2, RFC2, STAR, ADAMTS12, OGN, CXCR4, ACTG2, IGSF9B, ANLN, RIPOR2, CDO1, FBLN5, MX1, FABP6, MYH11, FOXO3, NSDHL, ZDHHC2, APOD, HLA-DMA, HSPA1A, GABRR1, MCF2L, ADAMTS1, CTDSPL, DPT, COL21A1, ZBTB16, LY86, EREG, MYL12B, ITIH5, NICOL1, ARHGAP15, AKR1D1, CREM, FKBP5, TECTA, TKFC, COMT, LEAP2, ANKRD10, ZNFX1, NOX4, OLFM4, MLXIPL, GLP1R, ADAM12, MYL4, FAM78A, SNAP47, SORD, PFKP, IGFBP1, ATF3, CSRP1, RACGAP1, MUC13, FKBP10, DHCR7, NUF2, F10, MAPK13, PTP4A1, WFDC2, EGR1, CCDC80, FBXO32, B3GNT7, SYCP2, PLAC8, PRKCQ, FBXL22, DHX58, SLC38A2, LPIN1, DEPDC1, SLC6A14, RGS19, KRT19, LHFPL7, ANK1, PTPN7, CPT2, CCNA2, MAMDC4, SAMHD1, BAG3, LIMD2, SQSTM1, S1PR4, CPXM2, THBS3, PDK4, SERPINF1, DLGAP5, CD4, SCUBE1, GLUD1, MGP, PRKG2, SLC9A3, TK1, CRISPLD2, TXK, DCK, TNXB, FNDC1, KPNA2, SLC2A5, JADE1, CD74, HYAL2, ASPN, PER2, CHRDL2, COL15A1, TFF1, SKA1, VNN1
Column: 12864_2015_1778_MOESM11_ESM.xlsx-APL_Ileum_3_low_high-Associated_Gene_Name

Genes (1496): DECR2, C1orf159, COL1A2, RINT1, GJB3, IGF2BP2, HHIP, GFUS, ANKS4B, TEX2, OPTN, KCNQ1, GPR65, MSMO1, B2M, ASS1, TIFA, RHOG, ABCB6, ROGDI, TLR4, DCUN1D2, POFUT3, CYBRD1, NECAB1, FAM3C, FBP1, EEF1B2, MYOM1, PTPN12, IKBKE, PCSK2, RPL12, OTUB1, DUSP3, PPP1R3D, PDE10A, PSME4, UBA2, NT5C1A, TIE1, TGFBI, RDH10, FSTL1, MMP11, MORC2, JCHAIN, TENT4A, SPI1, RPL5, STX19, ITGB4, SLC39A8, COQ2, MOV10, PPIP5K1, NRSN1, VIPR2, P4HB, CCDC92, DSEL, ANKRD6, CAMK2D, TPRA1, DGKD, SOCS3, RPL35A, SPATS2, ALG12, HDAC9, CCDC86, UQCRB, ETV7, EPSTI1, BLOC1S5, KLF6, GMPPB, RPL24, ARHGEF4, ESRP2, MYH10, HAGH, BAIAP2L1, BNIP3L, EIF3I, LMO4, SLCO2A1, STX2, TP53INP1, RPL18A, SNX10, ZNFX1, USP18, RPL34, KCNS1, CLTA, TSPAN15, URGCP, SKI, FTH1, OLFML2A, PRDM1, AHCYL2, AMD1, CCL4, LIMK2, ZFTRAF1, LCP1, TMTC4, TOR2A, KAT8, TOR1A, PRKD1, OBSCN, NFKBIE, FBXO3, ABTB2, MYORG, SOX18, RPL35, ITPR1, SELE, PRELID1, COL11A1, S100A4, NMI, CLSTN3, FAAH, FRRS1, SOCS1, BRIX1, EDEM2, RNF24, RILPL2, SPATA6, AIF1L, RAB44, MTMR4, SPRED1, CYSLTR1, ATP5MF, CD209, PHACTR2, WWC3, RPS7, PAK2, MRPS11, UIMC1, FER, XDH, ADAMTS6, HELB, TMEM200A, NPR1, TRIM25, BAG5, AGTR2, ZBTB16, ELOB, PALMD, NT5C3B, INPP5B, HYI, C1S, PSMG1, PGGHG, ZDHHC2, EPS8L2, AP1S3, NUB1, TMEM98, MANSC1, BCO1, RBP5, NT5C1B, PBX4, URB1, AHCY, CIITA, RSPRY1, DAPP1, SLC43A2, CAMKK2, KCNJ8, MYO6, BLTP1, COL5A2, SRPK1, GPATCH8, ARPC1B, SMS, ACSBG2, MAP2K5, CD200, RBL2, C7, PTPRR, GRINA, RPS16, TMOD4, SNX11, AFF1, TRAF1, MX1, SEMA4D, TM6SF1, CALCOCO2, OSTF1, ISCU, CMTR1, IFI35, JAM2, CBFB, MEOX2, RNF216, BDH1, BCL2L13, TRPA1, TBC1D2B, AGBL3, CFHR1, DRAM1, PRC1, ACOX2, FAM171A1, FGFRL1, PPM1J, TNC, CTDSPL, NPNT, SLC3A1, NMRK2, ANLN, SMURF2, DPYSL2, ZHX2, SETX, FRAS1, MAP3K8, EI24, RAB10, IRF1, LOXL2, RAB19, RCBTB1, CFAP20, EFEMP1, KCTD20, LGALSL, B3GNT5, PNPLA7, PDGFC, DTX3L, RPIA, EPB42, MPP7, DUSP22, TMEM208, FBXO33, NHS, UBA6, IGFBP2, CHST15, B4GALT1, HEY1, CTSB, ZC3H12A, MGAT4B, CEP162, GDA, BAG3, RPL9, ASAP3, BET1L, TRAF3, P2RX4, ENTPD5, VPS37B, CCN4, PPID, CMPK2, NDUFV1, XPO1, HSPBAP1, PIEZO2, CGRRF1, RPLP2, DNASE2B, ANKRD10, SERPINE2, SDF4, PNRC1, NUGGC, COXFA4, MISP, COMP, CYRIA, CASP7, ENDOD1, CRYM, DHCR24, IL17RA, DIP2B, TDRD7, CTTN, SERPINB10, LAMTOR1, SLC38A4, USP6NL, TMEM106A, TMED4, GFRA2, DYSF, JUN, RBM38, RGCC, NPTX2, TSHR, CTSS, SPTB, RSAD2, TNFRSF9, MIER1, EXOSC4, FNDC3A, NSDHL, SCUBE1, IFITM1, LAMTOR2, TMEM123, C3AR1, VCAN, RNF103, RAB26, LMLN, P2RY13, MEGF6, FRZB, LNPEP, COTL1, GOLIM4, SLC25A5, HIVEP1, EMILIN2, CPZ, PRSS23, ASNSD1, TGFB3, LRATD1, NUDT9, FZD9, CIAPIN1, CD58, CSF3R, WDFY1, TRMT9B, UAP1, RPA1, HTRA1, NRBP2, BCL2A1, SMC2, VEZT, RAP1GDS1, RAMP2, FAT1, STAU2, GRIA3, PIGX, RNFT2, NUP210L, AHNAK2, RPL31, CD1B, TPM2, AMOTL1, FKBP4, UFD1, CD44, JARID2, TRAF3IP2, ETV6, ASPN, RUBCN, IP6K2, PPIP5K2, FMR1, AIDA, MYH9, CASP1, TASOR2, GLRX, MAML3, FAT2, CYP2D6, MALL, KCNB1, WIF1, EIF3F, ADAMTS19, DDA1, SRGN, TNFRSF4, ANGPTL2, SNX25, SNAI2, RPL23A, SUSD4, SCD, STOML1, P4HA1, RPS4X, CCL5, PTPN11, ARHGAP17, SRP72, VASH1, SAMHD1, CLTB, C5, SBF1, PTGS2, NRIP1, UBXN11, MFAP2, PTCHD3, COXFA4L2, PPIB, CCR5, MAP2K6, ADAR, FGFR3, B4GALNT1, RPL10A, ELOVL7, CD82, DHX58, TTC3, DACH1, PHKB, PCGF5, SH3BP5, AK2, CHORDC1, HES4, RPS19, ANGPTL1, SGMS1, ZNF532, C6orf62, TSHZ2, ROBO2, RPL39, ZFAND5, ZNF513, DISP1, PRXL2C, STX17, PLIN2, FAM168A, PSMD2, UNC13D, PXDN, STARD3NL, RPS3A, LYZ, ADCY8, PTP4A3, SLFN13, RPSA, CCL3, ZFPM1, RAD50, TNFSF10, C1R, STC2, PSMD7, LARP4B, TTC31, IRF8, HEXIM1, FGF7, BBS7, PRIMPOL, RAC3, IGSF5, RNF19B, CIAO2A, KLHL27, C1QB, BIN1, NSMCE3, RPS3, ANO8, PLA2G6, C6orf89, RUNX2, IFITM3, LTBP1, ZNF385D, FCHSD2, RPL14, GRAMD1B, RAPGEF5, PGS1, TMPRSS7, NEO1, IKZF1, TMEM254, ANK1, RIGI, PODXL, CYP8B1, TRIM24, CCL19, LYST, LPIN1, ASPA, PRELID2, DNMT1, ATP2B1, CTNNAL1, GPX8, TMED3, LPGAT1, B3GAT2, FANCB, RPS15A, RNF113A, SYBU, RFLNB, RPL6, DENND10, SGO1, TLK2, TGM2, SPIDR, PRKG2, TPRN, KLF15, ZFAND2A, BDKRB1, CCDC3, SKIL, LHFPL7, IL6ST, ORAI2, BATF3, IRF7, CLIP2, MTUS2, TRPM6, MMP2, RPL8, IRF2, MICALL2, PTGFR, TMEM87A, CWF19L2, ANPEP, JMJD1C, FREM1, EPHA3, CDR2, ADGRB1, RPL30, TFF1, PTK2B, COL3A1, NOS2, LFNG, TUT4, C3, PDK1, FABP5, PLEC, GNAQ, IGF1, EPS8, IGSF3, ADPGK, FHL1, DPT, EEF2K, TUBG1, TRIM46, FBN3, NRP2, GINM1, TOR1AIP1, TLR5, KCNJ2, B4GALNT4, PLEKHO1, SLC6A15, IFIT5, PFKP, SH3BP4, ZUP1, GCH1, GLIPR2, THUMPD2, LPAR6, HTR1F, GNPTAB, PLOD1, TTYH3, PHF11, SPAG9, HS2ST1, HBA2, IFNAR2, RPS8, CMTM8, GTPBP2, SUSD5, PKD1, THEMIS2, SEMA5B, NHERF2, MRPL24, ACOD1, ZC3H7B, RPL23, MITD1, FBXW4, CFLAR, RETREG2, ATP5F1E, PDE1C, DPH2, MAGI2, TMCC3, MRPL18, SYT1, KIF17, RAP1A, EIF3B, PKDCC, CD274, VGLL3, FNBP1L, SCPEP1, LRIG3, RADX, MRPS15, ALKBH5, P2RY6, LPCAT2, PROS1, PSMD10, IL4R, MRPL2, RNF135, PAK1, SLCO3A1, ELP6, BBX, MRPS24, NID1, TSPAN13, TARS1, IGFBP3, EIF2AK2, FGL1, HSP90AA1, POP4, CMIP, ADAMTS2, PHYHD1, ZBTB47, TCIRG1, COL24A1, SLC4A4, ADRB1, EMC4, CAMKK1, SRGAP1, ABCC3, PLXNB2, FXN, ADCY7, IRAG2, SGSH, BCL2L14, MTARC2, CLN5, SPATS2L, SH3TC2, GABARAPL2, ABRACL, ATP7B, IFNB1, DSCAM, TENT5A, KCNK5, MAFB, NPC1, RBL1, IPCEF1, LHFPL6, CNP, STAB2, URI1, IGF1R, IGF2, PARK7, KLHL29, DDB1, SLC35D1, HTR1B, RMDN3, TES, WHAMM, MACROH2A1, CFAP57, HSPH1, ULK2, TTC39B, RSPO3, NXN, SPPL2A, COL5A1, GABRR1, RAB40B, PRUNE1, APAF1, TFCP2L1, KRT19, PLCL2, LSS, EFCAB7, RPL38, PAIP1, URM1, CMTM6, PPARGC1A, EFHD1, PRELP, RPS5, COL6A5, ZNF367, CA2, MAMDC2, F10, DPY19L4, UPF2, CILP2, C19orf12, ALDH9A1, TMLHE, FANCL, CMTR2, HACE1, NTN4, ARL5B, CCDC80, RPS13, FAS, GBE1, TBC1D4, MOG, EPB41, NUDT16L1, DNAJA4, FGG, MDM4, PTCD2, ELF3, TP53I11, CROT, TRA2A, ACER2, ODF2L, CPAMD8, EEF1D, SLC60A1, SLC20A1, IRS4, BAK1, PDGFD, CEMIP2, LSM4, CAPN5, ERCC6L2, PLBD1, DENND2D, GARRE1, NMRK1, TMEM50B, EIF3L, TAL1, PTPN2, WNT2B, CNTN3, SEPTIN10, ATXN3, DUSP5, SFRP2, SIKE1, MCRS1, GAMT, MGST1, CTSA, MARCO, GALNT11, RASSF7, FBXW11, WIPI1, GPCPD1, CSF2RB, VIPR1, ARFGAP1, CLSTN1, FBH1, GPR160, VPS13B, PLVAP, HPX, NT5E, NANP, HPS6, CLIC2, EIF3A, TAPBPL, DGKQ, SH3RF3, ERMP1, MDFIC, RPL4, RPS27A, LMNB1, PTPRC, SHLD1, CASC3, CERS4, PSMG2, RPLP0, ZC3HAV1, SDC4, TPP1, LAMP1, HTR7, PDLIM1, COL6A3, GGH, TNIP2, NF2, TAGAP, ELAPOR2, SLCO2B1, HMGCS1, ERP44, ABHD2, ADAP2, PRRG4, GMCL1, ST3GAL5, COL14A1, ARHGDIB, PIK3CD, JCAD, ARVCF, RNF19A, TDRD6, AKT1, GPX4, ADAM12, GLIS1, EEF1A1, ARF3, CYP27A1, PSMB4, TG, SLC29A1, SPATA18, TMEM51, PKIA, LIPM, BCAR3, DONSON, MRPL30, BMX, CWF19L1, INSIG1, OSMR, ENPP4, SPTLC2, NFKB2, OCIAD1, UNC13C, TTN, SLC26A11, ANKRD17, RPL11, LCP2, SUCLG2, PTPRN2, POSTN, CXCL8, GRB10, ARHGEF10, MYCBP, FRY, SMYD5, NUAK2, NUSAP1, HACD4, TRPC6, PSMB2, BUB1B, GPC1, BACH1, GLMP, PDCD1LG2, TOR1B, SPSB1, NLRC5, PML, TAP1, ARL14EP, ST3GAL6, CHN2, PLD1, ACOT7, ACTC1, TMEM156, MAMLD1, IFI27, DNAJC13, SNX6, CUEDC1, ARHGAP25, PLAC8, RPL29, KLHL5, OSER1, PPFIBP2, SNAP91, LMCD1, RPL3, SYNJ2BP, RPL17, STOX2, MST1, EIF3M, BFAR, LDAF1, NIBAN1, CNOT9, SELENOP, SEMA4B, NDUFC2, KPNA2, ERICH3, KCNT2, XCL1, PLOD2, PDGFRA, RIPK1, TOMM20, GGT5, DAB1, CASP3, PELI1, RFNG, RPS11, COL9A3, SCARB2, RAMP3, HCLS1, INF2, HRH1, SHISA5, NET1, BCAP29, ZFYVE21, ENTPD2, PARD3B, TRANK1, EEPD1, ASB2, WBP4, DLG5, DENND2B, MINDY2, ADAM22, METTL3, MPC1, SLC7A6, AKAP13, NKTR, DOC2B, PSD, TIMCC, LRRC15, TIMP3, CDCP1, CD47, ASPG, EEF2, GCNT1, RPS27L, CMKLR1, CARD19, ARHGEF9, PUDP, EXOSC1, B3GNT7, TESC, NCOA7, STS, SHF, ALPK1, SLC46A2, MCM4, RNF38, IL13RA1, CDKN1A, NCF4, ATP5MC1, ZNF521, ZNF710, LAYN, HECA, RGS7BP, DNASE1L3, TRIM14, NARF, ATP5F1D, NRCAM, TBC1D9, OTUD7A, MPDZ, SPAM1, FRMD1, PLAU, COLEC11, PFDN5, SLC2A6, IGFBP4, ACAD10, RPL7A, PARP12, CHP1, DRC9, PGAP2, TRIM35, OLFML3, MAPKAPK3, ST6GAL1, PPIC, DTNB, SAMD9L, IGF2BP3, CRYZ, RASD1, ATP6V0A2, CCNA2, UQCRH, HEMK2, SDCCAG8, NDRG3, MGST2, SDK1, PPHLN1, CSRP1, ICA1, CENPE, TPPP3, EEF1A2, MKI67, TNFRSF11A, C2CD2, CYP7B1, WDFY2, FDFT1, HIF1A, ADGRA1, PRDX6, EHD4, PAAF1, PSCA, NFKB1, ARSB, CLMP, G3BP1, ANKRD9, HELZ2, PTBP3, ELAVL2, MYOZ3, RPL37A, CHST12, COPS5, ITSN1, DGKB, SERPINH1, NMNAT3, CDYL2, PTPRD, LPIN3, LY96, IL4I1, DAAM1, RASGRP3, TNFAIP3, ATP10A, SLC4A2, ACSL4, HERC5, CCDC40, PCSK5, EIF3H, SUSD3, RPL15, GIMAP2, RPS24, ARG2, BHLHE40, SLBP, SHCBP1, CDK10, ATP1A1, YAP1, FGFR1, ZGRF1, CCL14, RIPOR3, PROM1, STMN1, IPMK, CLIP1, DRAM2, ADGRG1, SMC4, ABCC9, GUCD1, TNFRSF1A, RNF114, RPS12, SH3PXD2B, COL6A1, NDRG4, KDM4A, DNAJC7, PCDH17, TXNRD1, VCAM1, CPNE2, TGM4, ORC3, PLEKHG1, CDK1, PPP1CA, ENDOV, PDZRN4, TMPO, CENPF, DUSP10, CA4, NEK6, LRRC32, RFFL, OTUD4, MCTP2, LRRFIP1, COMMD8, SCLT1, TSC22D2, CEP70, UQCC5, ANK2, ANO1, ATRX, OASL, RPL32, CACNA1E, KIF26A, YBX1, GGA2, EEF1G, CCNI, NRGN, TSPAN32, WDR48, TIMP4, ZNF704, EVA1C, BUD31, CASP6, SCARA5, PRKX, RASGEF1B, ZP3, MANF, RP9, POLR2E, TTC9, MMP15, ADAM19, FBN1, RPS2, ACTR1A, YBX3, LRP2, ISG15, PEBP1, MORN4, SNX3, RBMS1, RAB3IL1, FAM13C, SLC26A2, FKBP5, SAT1, ECRG4, PKP2, P3H2, ITGB2, SLC25A29, RPL26, DLG3, L3MBTL3, PITPNC1, SNX8, CARS1, ARHGAP26, NSUN3, XPA, IRAG1, DCUN1D4, COL6A2, TOR4A, PGGT1B, GTPBP4, ABHD3, PDLIM5, CD38, KIFC1, UBXN6, ZCCHC7, ARL3, STAT3, PCSK6, TLR3, DPP10, USP22, TRAF5, NT5DC4, FBLN2, KLF2, GPR137B, CTSH, STUB1, GPATCH11, KIF18A, BAHD1, CSF2RA, CNGB1, AAMP, ACSL5, GFI1B, BCL2L15, NT5DC2, ARHGEF18, ARIH1, OGFR, NICOL1, DDX60, CHST2, TNS4, RPS14, DNAJA1, ABI1, C5orf63, RAP2A, UBA52, NUDT19, ABCA1, SLC71A1, RNF150, MAN2A1, TOR1AIP2, LRRFIP2, MFAP1, SMPD4, SOX4, TNFAIP2, CD2, SORBS1, UGCG, TNFRSF1B, CD2AP, RNF144A, SEMA7A, AMOTL2, AK3, SBNO2, FECH, FNDC1, RPS29, BLVRA, CGAS, PLK2, DDT, IDI1, TKT, ENTREP3, CREG1, PPM1K, ABCC8, LY86, MYO10, RCN1, HMGB2, PSTPIP2, POLE3, FGF2, ACKR4, ERAP1, CCDC88C, KIF20A, TJP1, NCF2, ESAM, APOBEC1, KCNQ3, PIN4, CKAP2, UACA, LIFR, LGALS3, YIPF4, TGM1, CYRIB, IFIH1, ANGPT1, ADAMTS7, TMEM14A, MRTFB, ZNF366, SMARCA2, RASGEF1A, HSP90B1, TRPV2, RAB11FIP5, DNAH17, SLC71A2, SLF2, TSPAN18, RPAIN, SH3BP2, SOCS6, PCDH12, RPL19, ROR2, TRAF2, CD164, PLAGL1, TRPM5, LRRC8C, RPS21, DENND2C, P2RX7, MCF2L, CEPT1, TRIM13, MUC13, ADAMTS15, ADAMTS10, GALE, ACKR2, TNFSF4, CD40, NACA, IFITM2, AASS, SLC30A10, SLC25A22, RPS18, PDGFB, SULT1E1, TSHZ1, BPGM, EFR3B, DCHS1, TOP1, RPS10, SERINC1, WNT7A, SLC38A9, PTGDS, RNASEL, EXOC3L4, B4GALNT3, MYL12B, CHAF1B, RFTN2, PTGFRN, TAP2, STAT1, DNMBP, SLITRK2, ZFHX4, PXK, FYB1, ACAD11, PIP5K1B, MIGA2, ANP32E, RNF213, CYB561A3, POLR2H, KIAA0825, COPS7A, NSD2, MRPL41, ANXA13, NELL2, SLC44A2, RAI14, RPL13, RPL27A, SVEP1, MMEL1, KIAA1217, UBR2, ARHGAP8, USP12, PAPLN, NUDT12, RACK1, RPL21, PLEKHH2, TTL, ARHGAP42, GJB7, HBE1, FAM13A, GLTP, TIMM10, SLC15A2, INPP4A, RPS20, PDZRN3, EPDR1, HOOK3, CDK17, MRPS26, UBL5, PRKAB2, RBM43, RUBCNL, MPEG1, PARP9, RARRES1, LIPA, MAP3K14, TLCD3A, KCNRG, DBNDD2, ZBED1, DYNLL2, PGM2L1, ZCCHC2, TRPS1, SSBP3, RNF180, LAMA3, CD276, PSTPIP1, PLEKHA7, RIC1, RPL7, IL17REL, CD81, KPNA6, FGFBP1, CORO2B, FBLN5, SLC16A6, S100A16, ARMH3, ECHS1, MAST2, PTPRF, USP25, COX4I1, CRISPLD2, ATP1B4, ADIPOR1, TRPC3, GLUL, DNAJB9, LMNA
Column: 12864_2015_1778_MOESM11_ESM.xlsx-APL_Lung_1_con_high-Associated_Gene_Name

Genes (56): RIGI, RNF135, MOV10, XDH, USP18, NUGGC, FBH1, MX1, MITD1, CMTR2, CMPK2, MUC13, ISG15, CMTR1, ZNFX1, DHX58, DTX3L, C1R, EPSTI1, HELZ2, BCL2L15, SH3TC2, RNF213, C1S, ETV7, STAT1, SAMD9L, VCAM1, CILP2, ALB, TRIM25, B3GNT7, NMI, IFI35, ZC3HAV1, IFITM2, RSAD2, SAMHD1, DDX60, PARP12, JCHAIN, EIF2AK2, CCL3, IFIT5, PARP9, TLR5, P2RX7, IRF7, CNP, IFITM1, TDRD7, HERC5, TRANK1, OASL, PLAC8, MAEL
Column: 12864_2015_1778_MOESM11_ESM.xlsx-APL_Lung_1_con_low-Associated_Gene_Name

Genes (1553): RPS8, EEF2K, CERS4, RAC3, RAMP3, BCL2A1, GRAMD2A, PTPRO, CBFB, GLRX5, SYBU, MRPS26, PTGFR, TP53INP1, SPSB1, PLAGL1, BIN1, NCOA7, SOCS6, NECTIN3, SMC4, RPLP0, TNIP1, CP, CLSTN3, TMTC4, RPS3A, COL14A1, SHARPIN, PKDCC, ECHS1, C8orf82, BATF, KIFC1, FTH1, TRAF3IP2, CLIC2, FBXO33, INPPL1, PTCH1, IGSF3, CASP3, KCTD12, MYO10, ST3GAL5, RCN1, LCA5, ACSL4, RPLP2, CMTM8, REPS2, GPR137B, SH3TC2, RIPOR3, TACC3, NUDT7, SPTBN5, NEK6, FBP1, RFTN1, KDM6B, FER, HDC, SLC25A32, RBM38, FAM174B, BBS7, PPM1L, GBE1, TLK2, COLEC11, IL18R1, TMEM121, LY96, VCPKMT, UBC, RPS4X, ENDOV, ODF2L, NUDT6, TNFRSF9, NEDD9, PKD1, CTSB, POFUT3, ANLN, S100A16, CPSF7, ZBED4, PMCH, MMP11, C19orf12, PPP1CA, SGO1, YBX3, TSPAN32, CRYM, TOR2A, F8, ACER2, SERPINH1, LRRC15, MACROH2A1, GDA, NAALAD2, DSEL, LAMP1, TGFB2, KLF2, LTBP1, PPIP5K1, MMP15, PARP16, OSER1, URGCP, CACNB4, PTK2B, HELB, PTBP3, ACOT8, COL6A3, UBA2, SDK1, PIN4, GRINA, LMO2, MRPS24, LSS, BAHD1, GLUL, ANKRD16, HSP90AA1, EPDR1, SLC9A2, KIAA0825, LIPM, CCNI, TMEM51, SLC38A4, GMPPB, CPAMD8, TRAF2, PDGFRA, USP53, GNAQ, ESCO2, NPTX2, NECAB1, RPS27A, CHORDC1, TGM2, TMEFF2, SLC25A38, KEL, IRAG2, SCUBE1, PGAP2, MFAP2, GSS, SNX10, PRELID2, SPATS2, HELZ2, DHCR24, SSBP2, IGF2BP1, LIPG, ALDH9A1, EFR3B, HSP90B1, OPTN, CCDC92, ZP2, TPCN2, TAP1, DECR1, KLHL5, TES, RFC5, TSPAN12, CDK10, RFNG, ENPP4, SERPINI1, CD40, NAGA, SKAP1, ECRG4, RNF135, PRIMPOL, METTL24, MCTP1, WSCD2, RNF213, TLCD3A, HCK, ZNF710, MCM4, SHANK2, TFEC, SLF2, RBP5, FRY, STS, RAMP2, RACK1, TRAF1, ARHGAP18, ZC3H12A, PM20D1, HOMER3, CMIP, PLEKHG1, ACSBG2, ASPA, STOX2, ABCA1, SH3BP4, ASNSD1, HHIP, PDZRN4, FAM171A1, RPS2, TLL2, CD44, GRK5, ATP6V0A2, RFFL, PLBD1, RAB20, NAV2, PROM1, FDFT1, SPTB, TK1, NEO1, TMPRSS7, MAL, NANP, BUB1B, EEPD1, NICOL1, SLC1A6, DDA1, SHF, AMD1, WDR24, MICALL2, ULK2, ANP32E, MPP7, MGAT4B, ACOX2, ENTPD2, RAB9A, KDM4A, ALOX5, PTPN2, ADAMTS1, COL6A1, RGS18, TNFAIP8, EXOC3L1, EXOC6B, FBLIM1, CLTB, CARS1, EEF1G, NHERF2, FKBP4, UXS1, AMOTL2, DENND2D, PDCD1LG2, MYL12B, PGM2L1, HCLS1, ACOT7, ZFAND2A, SUSD4, PRICKLE1, HSPBAP1, LMBR1, COL9A3, EPB41L3, LIMK2, USP6NL, HGF, DOCK10, BAIAP2L1, MRPL2, RPL37A, SIGLEC1, RNF216, GNA14, EDN1, ADRB1, CALCOCO2, INSIG1, GLIS1, SLC25A29, TSKU, COL24A1, RETREG2, XRCC4, GAMT, MPEG1, ATF3, F2RL2, IL4R, RHPN2, RASD2, SLC2A10, SLC15A2, SPNS2, CD164, TRIM13, DDB1, NR3C2, ANK1, CRISPLD2, ADGRG3, KCTD20, PANX2, HTR7, CYYR1, THEMIS2, BDKRB1, METTL21C, RSAD2, ALG12, CD14, KCNRG, RPS24, SNX6, BPGM, DECR2, FRZB, CCDC40, CYSLTR1, RPL11, NLE1, ST3GAL6, CDO1, WBP4, ARG2, VSTM4, STAT3, ANGPT1, CIB1, NUP210, ATP1A1, PRDM1, SLC43A3, TMLHE, KCNQ4, GFUS, RNFT2, ASS1, ALB, SSTR1, MRC2, PKIG, PIEZO2, GP1BA, ADAM22, C1QB, FREM1, ZNFX1, NCF2, BLTP1, RASSF7, MAP3K8, PCSK5, ACTC1, PEBP1, RPUSD4, SLC38A2, TNFAIP2, CSMD2, CYGB, FAM110C, IGFBP4, ZC3HAV1, BOK, COL5A2, TSHZ1, RAB30, BHLHE40, EGFLAM, IFITM3, STX11, VRK1, WNK4, LMNA, PLXNB2, TMOD4, B4GALT1, TRAF5, LIMK1, HACD4, INPP4A, SMPD4, ZBTB47, CFLAR, PDGFB, RASGEF1A, LFNG, RPL12, NCF4, AAMDC, MACROH2A2, CEPT1, IPMK, BAK1, KLF6, KCNK5, CDCP1, ADAM12, IGF2BP3, ARHGAP1, GALNT16, CCNA2, MYO1G, PNPLA4, PCSK2, ABCB6, TOR1AIP2, RAP1A, CCL19, NIBAN1, ELOVL7, MGST1, VASH1, STX19, ATP1B4, DLC1, FGFR1, HSPA8, PLA2G6, CLIP1, KCNK13, ACKR5, GPD1L, STC2, TNFRSF11A, ASXL3, TIAM2, PTPN22, EPSTI1, SLC25A22, NKAIN3, CUEDC1, DRC9, AGTR2, HFM1, PCMT1, TMEM116, TUSC3, RPS13, MARCO, CD38, ADA, IFT22, ERLIN1, AKT1, CDR2, P2RX7, P2RY6, SERTAD2, RB1, URB1, FABP5, NACA, RAP2A, TLR4, KCNJ2, PIK3R5, CGAS, SOCS2, NUDT8, TRIP13, ELOB, PNRC1, WNT2B, ZYX, ACOD1, RUNX2, CDC20, COMMD8, SELP, AMIGO2, PCBD1, STOML1, RIGI, NUAK2, PI4K2B, SNAI2, PPP1R3D, THRA, MYH9, SDC4, SLC38A9, LCP2, NFKBIE, DENND2C, MEOX2, NDUFB9, KIAA1217, GNPTAB, VGLL3, GABRR1, DSCAM, GSTK1, KIF20A, KAZN, IGFBP3, ELAVL2, SFRP2, NT5DC1, SLC20A1, CDKN1A, ART3, ABRACL, UST, ROGDI, CCDC28A, SLCO2A1, IRF7, RGS7BP, IL6ST, PFKFB2, PARK7, BACH1, MAOA, LY86, CYP2D6, ADAMTS15, GK5, KIAA1755, CBX4, CALHM5, C1orf159, PLPP7, GJA1, CDKL1, VCAM1, FHL1, SLC38A1, METTL3, FAM168A, ADGRB1, NUB1, ARHGEF4, ADD2, TPP1, FAM78A, DUSP10, NFKBIZ, MID2, PGS1, MEGF6, POLR2F, GCH1, CHST15, CASP6, ANGPTL2, FGG, PRRG4, URM1, CCDC80, TRPV2, RASL11B, GALNT15, MED17, EPHA1, PFKP, PAPSS2, CSF2RB, TGM4, SMC2, SRGAP3, NRBP2, RPL3, JAM2, RARS2, LNPEP, ENDOD1, IFI35, COL1A2, DYNLL2, CD34, AGBL3, DRAM1, CD276, TRPS1, CYP26B1, ANK2, KLF15, ZFYVE21, ABL2, SMAD6, CAND2, TUT4, SLC2A6, LPIN3, ADAP2, FBXW4, LHFPL6, CAMKK2, RASGRP3, CYP51A1, GARRE1, NDUFB4, CREB3L1, TRIM24, NET1, UACA, ANKRD9, LRRC32, GP9, TTC38, LRIG3, RPL9, EPHA3, CD81, NELL2, RBL2, RPL13, PRR5L, BATF3, MARS2, MAMDC2, ERICH1, TRPA1, RFLNB, SHISA5, GCNT1, PTAFR, BFAR, HMOX1, MAML3, ASPN, RPL10A, GDPD5, CD274, RAB19, CCL5, TXNDC9, SH3PXD2B, IL18RAP, PIWIL2, SLC26A11, MBD4, PIK3CD, TRIM25, RNF217, SH3TC1, CIITA, PELI1, LGALS2, APAF1, DONSON, MCTP2, ICA1, ANO1, SIVA1, SSC4D, ENOX1, MGLL, NSDHL, NT5E, BMP5, RPL6, NT5C3B, GREM2, MME, UCHL1, EPB41, SPRED1, SKA3, CREM, PTPRR, ZNF692, LMNB1, PPM1K, ZNF385D, FAT1, BCLAF3, SOCS3, TNRC6B, MAFG, SDHC, FBXO7, PLEKHH2, PAM, RPL19, ARRDC3, PFDN1, FANCF, DCHS1, IGF1, SMTNL2, PAIP1, PTGFRN, FAM13A, ARHGEF10, TMEM106A, C1S, IKBKE, SLC16A12, IKZF1, FASTK, DCUN1D2, MYO1F, PRKG1, PRELP, PTGS2, RPS3, DNAJC7, SNAP91, ADGRA1, NARF, DNAJB9, F2R, ZNRF2, DIP2B, SIRT4, RETSAT, IL17RA, EEF2, RPS21, NDNF, B3GNT7, TMEM123, RPL7A, TP53I11, SLC43A2, LGI1, MAN2C1, FBN1, CPNE2, DCAF6, LYST, ZC3H12D, IGFBP2, SDF4, ITGA2B, PLVAP, DPT, SERINC1, SPI1, SULT1E1, TRAT1, UBA6, RPL35, SCARB2, SLC35D1, PSME4, FGF2, GALE, ADAMTS6, NR4A2, GRAMD4, GPC1, HBM, SCPEP1, FGF7, MC5R, LMCD1, ELAPOR2, DNAJA1, PSTPIP1, CCDC3, ARHGDIB, GLMP, ANKRD6, KLHDC3, AASS, ARFGAP1, IL13RA1, LIPA, RASGEF1B, CXXC5, CTNNAL1, SDCCAG8, NFKB2, PSMG2, PPP2R3A, SLC29A1, NHS, SORBS1, DRAM2, SLC5A8, MRPS18A, NFIL3, ERAP1, PGLS, HSPA1A, WDFY1, JCAD, SLC2A9, CARD19, CD58, CACNA1E, METTL9, SERPINE2, ST6GALNAC6, KRT4, IGSF5, ATRX, APOBEC1, TENT5A, FOSL2, SRPK1, GPX8, FMNL1, GFRA2, PLEKHA6, ITGB2, NTN4, L3MBTL3, OTULINL, LRATD1, RAB26, PTN, LIFR, CHN2, PARP9, GJC2, CYB561A3, EPS8L2, MAN2B2, URI1, ARHGAP12, STEAP3, CPT1A, NRF1, FECH, GDF11, RPL30, FKBP5, FSCN1, TESC, WNT11, TIMP4, LOXL2, SIKE1, FMN1, PGGHG, PTPRC, CAMTA1, ASAP3, OLFML3, FN1, SLC4A7, PARP12, FAS, HPS6, POLH, SPDL1, BST1, ADAR, PIP5K1B, MAN2A1, ZBTB16, HNF4A, SLC41A1, COTL1, VCAN, PHF11, FNDC3A, DLGAP5, SHCBP1, CASP10, CDK1, FAM162B, MRM2, CTDSPL, IL17REL, GGA2, FBH1, KCNT2, KIF25, CTSS, POSTN, DYSF, JAKMIP1, RILPL2, SERPINB10, RPA1, LGALS3, PSD, PSTPIP2, AHNAK2, CAVIN1, CCDC86, CYP8B1, RFTN2, DGKD, TNC, OSBPL10, ENTREP2, CCDC88C, TAGAP, LGALSL, POP4, KIF26A, HTR1D, SLC16A10, NETO1, TARS1, NKTR, TTK, RASD1, MBP, PLAU, PLEKHO1, RAB3IL1, WNT7A, GSG1, B3GAT2, EPS8, IGF2BP2, C1QTNF12, SFRP4, RPS20, ASPG, SPTLC2, ARHGEF37, FBXO2, PLBD2, PPIP5K2, CYRIA, CYBRD1, MXD1, HS1BP3, MRTFB, RBMS1, CSF3R, RIPK1, PHYKPL, GMIP, PROX1, SEMA5B, IP6K2, ABCC3, CAMK4, PLIN2, MB21D2, CD200, EMILIN2, COL6A2, TENT4A, GMPPA, DCUN1D4, GTF2F1, HAGH, ORAI2, BAG5, GYG2, SLC3A1, AXIN2, MCF2L, LZTS1, TCIRG1, EEF1D, CCDC78, RPL8, PRELID1, ZBED1, GRIA3, SMS, DNASE1L3, MDFIC, RUNX1, SPAG9, HEXIM1, PAK1, DNMBP, HTR1B, MGST2, SHC4, SPATS2L, RMDN3, PKIA, RPL23A, SLC4A2, SOCS1, ADCY8, TNFRSF6B, GGT5, SYT1, SKIL, TMCC3, TMEM204, LPCAT2, GFI1B, GABPB2, SH3RF3, SPIDR, MCM5, TNFAIP3, STARD3NL, MYCBP, CFAP20, SLC30A10, RPS5, SKI, GTPBP4, DUSP22, TASOR2, ACKR2, LAMTOR1, EXOC3L4, OSBPL6, TNIP2, HRH1, DLG3, LAYN, SAMD8, SETBP1, TRIM46, CENPU, SGSH, LCP1, PHACTR2, SIDT1, TTC31, B4GALNT4, DOP1B, UNC13D, CYP7B1, GPATCH11, RGS5, BRIX1, HDHD3, VOPP1, YAP1, FGL1, ANGPTL4, MFSD6, ZNF366, TAL1, CCN4, KLHL27, MAN1A1, ETV7, TDRD6, STMN1, BMP1, SPAM1, PLOD1, MAGI1, EEF1A1, NOXRED1, NRROS, RPL23, TGFBI, TM6SF1, KLHL4, DAAM1, ARL14EP, SELE, SGSM1, SOX6, SVEP1, GUCY1A2, PCDH12, HHEX, PXK, ADAMTS7, SNX25, MMEL1, GRB10, TMEM68, PANX3, CNP, MYBPC3, SCD, PTP4A3, ZFTRAF1, MRPS14, PRKX, ANPEP, FANCL, FGFRL1, IFNAR2, ROR2, GLB1L, MAP2K5, MAD2L1, SF3B4, SBF1, ANKS4B, NF2, TMEM254, AK3, PBX4, FAAH, TRAF3IP3, ZNF827, PDE1C, INPP5B, EHHADH, COQ2, FBLN2, DTX3L, KCNS1, IL4I1, WDFY2, TTC39B, CYB561, TTC9, SLC46A2, NUDT16L1, ZNF536, KAT8, OGFR, RPL17, DSP, ADAMTS10, ZFHX4, LRP2, TRAF3, CDK2AP1, HDAC9, THUMPD2, FAT2, GPCPD1, GPR160, KLF7, DENND10, RPAIN, ME3, CMKLR1, COXFA4L2, PTPRF, RPS18, OTUD7A, PTGDS, C5orf63, ADPGK, CHST2, FN3KRP, GNAL, MOV10, HPSE, KIFBP, PDGFD, HEBP1, TPRN, CNOT9, CD82, JMJD1C, TXNRD1, LAMA3, FGGY, NPNT, ABTB2, NMI, B2M, TIE1, WDTC1, KCNB1, ATP5IF1, B3GNT5, GLIPR2, INF2, DACH1, DIPK1A, GFRA3, ITPR1, MAFB, CLMP, RPS7, CETN3, TJP1, TOR1AIP1, GUCD1, OSMR, TSPAN15, TKT, DNAJB1, EIF3L, CH25H, ALK, CA2, FHL5, SNX8, TNFSF10, CEP170B, EMC4, ATP2B1, NFKB1, SEMA4A, MYH10, HIPK3, B4GALNT1, GRM7, EMILIN3, PITPNC1, NRCAM, PLCL2, NDUFA12, BSPRY, PANX1, ZCCHC2, DHX58, VIPR2, SERHL2, GUCY1B1, SLC26A2, TOP2A, PROCR, CREG1, DPYD, RPL18A, TIFA, TNFRSF1A, FYB1, USP25, ADAMTS2, XPA, ING2, TRMT9B, FSTL1, RAP1GDS1, RNF114, MKNK1, WDR6, MYOZ3, TNN, IGF2, GALNT11, GJB3, ST6GAL1, RWDD4, ADGRG1, NDUFA6, GPR153, P2RX4, UFD1, OTUD4, LMLN, RAI14, DYNC2I1, MX1, SAMHD1, PUDP, INPP5D, RETREG1, ARSB, SLCO2B1, SBNO2, PTPRN2, GPR137C, NMRK2, IRF8, TMED3, NDRG4, IRS4, MAPK11, DNAH17, FRAS1, CDC42SE1, P2RY13, MAST2, TFCP2L1, IFIH1, MXRA5, SETX, RPS16, RPL32, LSM4, TSNARE1, TP53I3, MALL, PLEKHG5, TUBB, CKAP2, PCDH1, RNF19B, CEP70, TSHZ2, MRPL18, MAPKAPK3, DUSP3, AMOTL1, DRC4, TBC1D9, NID1, PODXL, PCSK6, RUBCN, STX17, NXN, GRAMD1B, RPS29, SLC6A15, RNF144A, ZNF367, XPO1, PTCHD3, RSPRY1, TNFRSF1B, PHYHD1, UNC13C, RNF24, CYP27A1, KIF17, NPRL2, SRGN, ASB9, DOC2B, PPHLN1, SLC68A1, NINJ1, RPS12, WDCP, MISP, SNRPF, YDJC, YBX1, PRRX1, OASL, ABCC9, NTNG1, P3H2, MYORG, G0S2, SBDS, ZFAND5, BAG3, COL5A1, GPR132, PCBD2, TOX3, MEF2D, NSD2, CORO2B, ARHGAP42, FAAH2, DUSP5, RPS11, LPGAT1, ENTPD5, ARHGAP25, CROT, RNF208, RHOG, MVK, BCL2L14, HSPH1, IRF2, TRIM35, PPARG, ADORA2A, MYO16, LACTB2, DENND2A, PCGF5, SUSD3, PRKG2, ZUP1, PODN, WWC3, PXDN, B4GALNT3, DENND2B, UBXN11, KCNQ1, ABCC8, PTPRD, GUCY1A1, SOX4, KIT, EVA1C, STRIP2, MAPKAPK5, EXOSC1, ATP7B, AACS, POLR1B, PLOD2, RNF150, ITGA11, PRKCQ, F10, LPIN1, TMEM200A, CFHR1, SLC2A5, BMP2, ATP10A, COL3A1, HYI, BACE2, SLC7A6, KCNJ8, ISG15, CCDC18, TMEM156, ZDHHC2, TLR3, PDZRN3, PDE10A, LRRC8C, SMARCA2, TSC22D3, ANO8, WBP1L, ACAD11, ACSL5, RAB44, GRAMD2B, PEX5L, RAPGEF5, EPHB2, SHQ1, TTC3, TSC22D2, ARHGEF9, SAT1, DISP1, ETS2, PLEC, RDH10, SENP8, IRF1, NLRC5, DGKQ, CMTR2, SEMA4D, RRM2, DLG5, ITPR2, UAP1, ENTREP3, AHCYL2, CGRRF1, ABHD3, ARVCF, GJC1, ANKRD22, PLEKHA3, ABHD11, ILRUN, SAMTOR, MBTPS2, TDRD7, CENPF, HMGB2, CHAF1B, PDLIM5, ASB2, TNS4, KCTD10, SEMA4B, TOR1B, RPS6KA6, MITD1, PDE2A, BCL2L15, EDA, CD2AP, PCDH17, HBA2, VRK2, RADX, FBLN5, CMPK2, RAD54B, MST1, SLC60A1, WHAMM, HIF1A, SH3BP2, ANGPTL1, FRMD1, CLP1, PTCH2, TPPP3, TBC1D4, USP12, STK17B, MUC13, RBM43, UBA52, C3AR1, NT5DC2, RPL38, OLFML2A, KPNA2, PLEK, KRT23, FANCB, EDAR, ADAM19, OTOGL, NPR1, TG, LAPTM5, AURKA, ARHGAP40, FZD9, FBXO3, RPL24, LPAR6, DNAJC13, IL18, USP30, RSPO3, TRPC3, CISH, NALCN, DNAJA4, SRGAP1, DPH2, SUSD5, CSRP1, PTPN7, ARHGAP26, COXFA4, RPS19, CMTR1, GGH, DEF6, AMPD3, DIPK1C, HECA, MANSC1, SLCO3A1, GPM6B, RPS27L, SNX3, ARL5B, GPX4, OBSCN, SYT6, STAB2, NT5DC4, THBS2, TAPBPL, SPRYD7, CAMKK1, CA4, MLF1, PROS1, ATP5F1D, CLN5, WIF1, EPB42
Column: 12864_2015_1778_MOESM11_ESM.xlsx-APL_Lung_1_low_high-Associated_Gene_Name

Paper: PMC4523026 (part 2 of 3)
